Gene lists read by software from the paper's tables and supplementary files (Rummagene). Names were converted to human gene symbols, whatever the organism studied; row order is not kept.

Genes (5): CD19, CD4, CD8A, FOXP3, LCK
Column: jci-136-190034-s066.xlsx-S1C-Unnamed_0

Paper: PMC12721898
